Gene lists read by software from the paper's tables and supplementary files (Rummagene). Names were converted to human gene symbols, whatever the organism studied; row order is not kept.

Genes (12): CDK8, CSMD2, DCC, ERBB2, FGFR1, PIK3CA, PTP4A3, S100PBP, SMAD4, TGFBI, TNFRSF10C, WNK1
Column: cancers-14-02223.nxml--Associated_Gene
Caption: and checkpoint pathways [103]. The predictive role of these CNAs has been summarized in **Table 3**  Copy number alterations and their associated genes and functions with predictive roles in colorectal cancerPIK3CAEGFRERBB2KRASThymidylate synthaseCD226 antigenSMAD4METmycSTRAPCCNA1BIRC7

Genes (7): BIRC7, CCNA1, EGFR, ERBB2, KRAS, SMAD4, STRAP
Column: cancers-14-02223.nxml--Gene

Paper: PMC9101426
